Source: Rummagene, which extracts columns of genes from supplementary tables. Genes are given as human symbols even where the study used another organism, and not in the table's order.

Genes (6): ABCG1, APOA5, CPT1A, SREBF1, TNIP1, TXNIP
Column: v1.xml-Table_2-Unnamed_3

Paper: PMC5012424
